Paper: PMC7486385
Source: Rummagene, which extracts columns of genes from supplementary tables. Genes are given as human symbols even where the study used another organism, and not in the table's order.

Column: 41467_2020_18303_MOESM15_ESM.xlsx-HCD_Only-Genes
Caption: Supplementary Data 11
Genes (18): RP1, NFIC, PCBP4, RAPGEF5, KDM6B, SLC26A2, TDRD7, UBTD1, ESRRB, SLC31A2, AMZ2, ARL13B, TTYH1, ADIPOR1, ATG16L1, CRY2, TAPT1, PLEKHA2
